Paper: PMC4243576
Gene lists read by software from the paper's tables and supplementary files (Rummagene). Names were converted to human gene symbols, whatever the organism studied; row order is not kept.

Column: dmso-7-553.nxml--Gene_abbreviations
Caption: Primers were designed using Primer3 software (http://primer3plus.com/) and are reported in **Table 1**  Primer sequences (5′–3′) for quantitative real-time PCRACCAKT1AMPKCPT1aCPT1bELOVL5ELOVL6FABP4FASNGAPDHGLUT4HSLIRIRSPI3KR1SCD1
Genes (11): ELOVL5, SCD, INSR, FASN, IARS1, ELOVL6, SLC2A4, FABP4, LIPE, AKT1, GAPDH
